Paper: PMC6529472
Gene lists read by software from the paper's tables and supplementary files (Rummagene). Names were converted to human gene symbols, whatever the organism studied; row order is not kept.

Column: 41598_2019_43409_MOESM3_ESM.xlsx-Sheet1-Unnamed_6
Caption: cells were performed. An analysis of differential gene expression of TGFβ-stimulated cells (Supplementary Table **S2**)  Supplementary Table S2
Genes (1965): GPC6 M6PR PCDHGB2 PFKM SYTL5 DCBLD1 P4HA1 CYB561 RAB11FIP4 ZNF852 CCDC77 WDR55 HSD17B14 ATOSB TAB1 ESRRA PCP4L1 HSPA1A EFNA1 AKTIP JUN FUCA1 CCDC50 NUP155 CSRP1 CERS2 CHD2 APBB3 CCN5 ALAD ATP6V0D2 TLCD1 DPP4 AAAS UAP1L1 TWF1 DOCK11 CHMP4B MPRIP CD151 VTCN1 IFFO2 DNAAF3 RRAGD DIAPH3 NPRL3 HK1 EDEM1 ACSS2 FOXN3 CBX4 CYSLTR1 TRAPPC3 PDGFA MAP3K20 NEIL3 TMEM101 ASAH1 TMEM259 SDF4 IFI35 C8orf82 PAPSS2 TNFRSF1B H4C2 FBXW5 TDRP DTWD2 SLC16A5 DYNC2H1 PLEKHB1 DBF4B KIF5B WFDC3 TM7SF2 NDUFS2 UQCC1 EPRS1 FURIN B3GNT6 EIF4H PYM1 NOP10 IGFBP3 ZNF467 TMTC3 CNPY4 SLC16A2 ACP5 CRIP2 TBC1D7 CSH2 H2AX RANBP10 H1-4 UFSP1 CTIF BRCA1 ETS2 ASAP2 KCNAB2 ELAPOR1 POLE2 H4C4 ZCCHC12 DHX33 KBTBD3 SERPINH1 RBBP8 ANXA4 TTC36 CDC42BPG POLD3 ALDH1L1 POLA2 EHMT2 ABCC9 CTSH WDR81 CLIC2 TENT4A YIPF2 FANCD2 MVD FAM221B ZNF584 BTBD19 PLTP RHPN1 SMAD7 TSR2 CENPQ TMEM141 GLYR1 SGO2 ALDH18A1 CXXC5 NEK8 SLC33A2 BMP1 ZNF709 PSTPIP2 LXN DNA2 ARHGEF5 PGRMC2 TFAP2A PCDHGA8 ATP8A1 UCN2 RALB ZDHHC24 PRMT6 DLGAP4 DEPDC1B RRM2 CIT WDR76 CSGALNACT2 SRGAP2 ACSL3 HMOX1 EML6 PTGS2 TRIO BICRAL CTSZ ADGRA3 ABHD5 RCC2 C12orf75 FBXW2 CCDC159 C1GALT1C1 ISOC1 TAF11 SNX33 ATP1B3 RHOV CCP110 PCK2 CPE LZTR1 GSN MAN1A2 MORN2 NOL6 WDHD1 ZFP28 NUDT14 ZNF34 APBA3 LACTB IL31RA DDB2 ZNF827 EPB41L2 EMC7 SYNGR2 PLA2G4A ZRANB3 BLID IRX3 HSD17B6 HROB AMELY F13A1 SLC3A2 TLL1 MAOA TTF2 HNRNPA2B1 GNPDA1 HDAC5 CEP41 TPP1 HSPA4L RSRC1 BRCA2 ABCA4 STX4 LAMP3 OR11H4 TRIB1 ID1 ZNF445 MCFD2 CADM4 SKIC2 TNFSF9 BACH2 LYPLA1 MIGA2 RMDN3 DGCR2 CSNK1D TMEM63C ATP5MC2 PPID ZC3H8 CIRBP SCLT1 RPP40 MTHFD1L NCAPD2 SLC25A18 IARS1 CDCA5 RPH3AL RAB20 ZNF98 THAP11 GRPR TGM2 TRPV1 SMUG1 LARP4 SPATA2 FXYD3 CD164L2 GPR21 NOS3 NOTCH3 ST6GALNAC4 SMC2 TCF23 KIF18A UGCG ZFAND1 DCLRE1C NCMAP ERP27 AFG2A ZNF93 STIL ARL6IP6 PSMC5 ARL1 BLOC1S3 B4GALNT1 AKAP8L CHTOP ADCY7 MTMR14 KCTD12 ARHGAP11A ZNF763 TRPA1 KHDRBS1 MMP13 FERMT1 SLC25A29 ABLIM3 THRAP3 RRS1 ASB9 HSPA1B NAT14 HYLS1 PIGV ZNF649 MYBL2 RAB33A CNKSR1 MLEC SECISBP2 ZC3HAV1L TRIM9 KIF14 ZSCAN5A PGGHG DMRT2 MAP1B MACC1 BAK1 ADHFE1 MELK EMP1 SDR16C5 RNF114 CAPS PRSS22 SERINC5 HMGCL CTF1 PDLIM4 SSH3 AGPAT3 GPR176 CA11 RILP CENPU PRODH ZNF71 TMEM242 CENPK DNAJC14 TPX2 MORN4 ZNF581 HSD17B12 SNRPC PTDSS2 RBM45 HAS2 SUMF2 NUP107 ATP5MC1 DTD2 LMNB1 ASB6 GAA NEDD1 MYOM1 ADORA1 SYNGR1 CFAP52 MORN1 CYP2F1 RTKN2 FOXO4 TACSTD2 ZNF90 VPS4A DCAF5 SLC5A3 METTL14 CLP1 AKIP1 FHIP1A EFCC1 STAT6 NCAPG2 TYMP KIF15 BLOC1S4 BCL2L2 TARBP1 COX5A SPDL1 BRI3BP SPIN1 STARD3NL EGR1 ENTPD3 MTG2 MLYCD GNG7 APOBEC3C DTYMK PIP4K2C MPND MARVELD1 MNS1 PIF1 PRTFDC1 TBC1D10A TRIM73 EPS8L1 SYCE2 MOGS LCP1 AQP3 CLDN7 ZNF211 YY1 MPHOSPH9 KPLCE GLRX5 RNASE8 TGM5 HADHB KLC3 PALLD SP140 HEXIM1 ANAPC16 RGPD3 NBL1 PIGW PDE5A PLCH1 COQ7 INTS7 SNRNP40 TSPAN31 ICAM1 PNPO CYB5D1 ZNF185 CFAP43 PHGDH H4C8 SH3BGRL FOXA2 MAP2K5 ZNF582 EID1 HAUS4 ZNF382 KLRC3 OGT H1-1 CDC25C DDAH2 PXMP4 NCBP3 MRPS15 KATNA1 IL36RN SHISA4 NAALADL2 RBM8A DDR1 SOX21 B3GALNT1 SYNJ2BP TRPM4 ARPC1B HMG20B EPHA2 IFI27L2 TICRR SNX21 ACSF2 PXMP2 CHPF E2F7 NDUFS8 ARHGEF26 CAPG PHF19 ARHGAP10 MAP3K6 RDH11 MGME1 CCNJL MRPS25 SNRNP25 EXOC8 DGCR6 CCT6A SMARCD3 HMGN1 SLC25A40 TMEM163 CCDC117 APOL6 GMPPA ACOT4 OAZ2 MPZL2 RAD54L CSNK2A3 GTSE1 TMEM254 TSPYL2 PFDN4 ST3GAL5 H3C12 ZNF606 PPP4C SHC1 SERPIND1 TMC4 GAPDH TSPAN17 MT1F H2BW1 MMP14 OR2J2 RAB24 ZNF454 SEPHS1 SOCS1 MED22 ACADS CTSV CERS4 PARP10 TLR4 ATOX1 CPB2 HPDL LMNA LDLRAD3 CLIC3 SLIT1 LARS1 SLC28A3 TMEM31 DALRD3 RASSF10 OAS1 NAPRT FSTL1 CD177 GSDMB BID CLK2 TSC22D4 TPPP3 C2orf80 CITED4 XPR1 PCDHGB1 CAVIN3 HECTD3 LONRF2 ZBTB42 RBM14 GPAT4 PRRG4 SDC4 ADGRE5 MUC20 PCNX2 PTMS SLC25A1 GMPR FHIP2B IL1B MESD SLCO4A1 GGA1 KIF18B C1QA ERBB2 RBM15B DHFR ANKRD9 PHF14 ZCCHC24 NECTIN2 VSTM2L MAP7D2 DAPK2 NDC80 NYNRIN ITPA TSHZ1 SMIM8 MMP1 MBNL2 TMED8 CEP55 APOBEC3D ZNF580 BMAL1 COMMD1 CDK2 LCE2B CLEC7A OR8B4 STAU1 ANGPTL4 CKAP2L IVD ARMH3 TMPPE TOP6BL GDPD1 DEPDC5 RAB26 KCND3 GLMP TFPI CDKN3 TCEAL6 SORT1 NUDT17 ALDH5A1 RPS6KB1 FAM8A1 TRADD CLIC4 ARSA CAMSAP3 PIP4P1 SRSF9 GRAMD4 RPA3 TXNDC8 MISO1 LRRCC1 ARMCX6 BCAT1 TMEM178A LCOR LYSMD1 UHRF2 TMOD3 ATP6V1C2 CDC25B FEM1C RFC5 TPRKB ARF6 UEVLD RNASE11 TUBG2 SLC17A5 SPC25 CALB2 PPM1M PCED1A CCDC9 NRM ENGASE CNTRL UTP3 POTED PNMA2 PGK1 ZNF316 CATSPERG AP2B1 HS2ST1 ASPM NUDT22 NIPSNAP1 OR2M7 RAB21 NUDC DEK DCUN1D3 COG3 IRX5 EOLA1 GPR39 SLC35B2 SUB1 CD2BP2 GLIPR1 ADGRF4 TRIM49 PLD2 CRIP1 ANKMY1 NGF FXR2 HNRNPR CLDN4 EGLN3 GDPGP1 CCNA2 LIPT2 LRRC59 OS9 DPP7 ERV3-1 MPHOSPH8 SENP1 CDC27 UPF1 P2RY6 MPDU1 EME1 SMAD3 FITM2 PDCD1LG2 MVP SUPT3H ANKRD30BL CTSO PCDHGA5 OR6K6 HOPX TMEM154 RBM42 ARL13B HDHD2 TRIP13 MRPL21 ZNF251 CAMSAP1 KIF20A H4C13 OR51B4 CARHSP1 SPDEF TIMP4 ERCC6L CDIN1 CSNK1G2 MYL3 CLIP2 P2RY2 ST3GAL1 RBM25 ARHGEF25 EEF2KMT KLK15 ORC3 PMVK SLC39A11 FA2H DTNB ATRIP WDR37 KIF4A CHD3 P4HTM INHBB DTX3L FOXP2 CDC42BPA LAMB2 ROS1 LRRC34 TAF10 CAPNS1 CLMP FKBP2 ENTREP1 ZNF587 INAFM1 DNAJC30 DR1 UBE2A DHRS2 TMEM86A PPP2R3A CEL NAPSA CEP290 SLC16A9 DACT2 CPAP MYDGF NMNAT2 SQSTM1 ECHDC2 KLF16 CNP HOXC9 ALDH3B2 PRR16 SMPDL3B PLEKHJ1 SNX25 CAMK2N1 BNIPL ABO TACC3 RPS14 DNPH1 OR8H1 LIMD1 FOS TRAPPC2 CLTB KIF21B DVL1 LSAMP GRB7 XPOT NUP37 QPRT TMEM150A PSMB6 GPR19 SGPP2 RRM1 ZNF7 SETD4 COPE SCP2 PBK FAM171B RTCA NECTIN4 SLC23A2 SLC12A9 ASB12 PRKAR1B ZNF407 PRDM8 CHI3L1 PNP DENND6A RNF5 CCDC112 RSPH1 METTL18 RAB33B OR10G8 ELK3 ANLN ZHX1 PGRMC1 RGS6 GOLT1B SEMA4F MRNIP WDR13 SP4 MUC21 ARHGEF38 CALB1 CENPC ID3 PBX3 FBXO6 ACAA1 CPED1 CREB3 PPL ZNF154 HEBP1 PAEP FOXD4L1 KIFC2 PAFAH2 BBS2 MRM2 DUSP7 STS C11orf91 BCKDHA AOAH EDNRA CCS RNASET2 RREB1 EPB41L1 ZCCHC8 PPP1R27 EEF1AKMT3 TBC1D31 FIGN HES1 DEPTOR THAP1 PDIA5 MIS18A RMND5A LRRC72 GDF15 CTSS NR2C2 MARCHF4 C11orf86 SIPA1 TMC6 ERBB3 TAF1A MMP28 SETD7 LEMD1 TMPRSS4 PEX11B CDCA3 MIS12 EIF4EBP1 CDC45 KIAA0586 SDHC CFI SLC39A7 ZNF524 FST FZD5 FBL CAVIN2 PF4 PRR11 USP7 DYM ZNF329 KLHL22 CKAP5 ADM2 PRMT2 MAP6D1 DENND2B C15orf40 EFCAB10 ACLY GOLM1 SSBP4 GBX1 PAQR6 OTUB2 ACP2 ENTPD8 MSH5 MOCOS TARS1 CYB5R1 TTK OSBPL5 TSPAN15 EVI5 BUB1B FADS3 KDELR3 HGSNAT ERVV-2 TSGA13 NIP7 C1orf210 MPI GEM PAG1 MRI1 DHODH NUDT19 GALNT10 AMDHD2 PACS2 LYRM7 AHCYL2 H1-5 SSBP2 MYOZ1 FGD3 CCDC163 VCPIP1 KCNMB3 SACK1D KCNG2 NAB2 SRFBP1 ST8SIA1 LOX SIDT2 CLSTN1 RGP1 MCL1 PAGE2 SLC4A4 POC1A CYB5A BCAM CENPO WARS2 TSPYL4 SYNJ2 PIGS NUF2 VPS33A CD74 UBE2T CCDC14 TMEM208 DPM3 TERF2 ZNF117 NCAPG FOSL1 S1PR3 GOSR1 SEMA3C LOC102724197 GAMT HLA-DPA1 PIERCE1 STARD4 RGL1 SQOR RIC8B KCTD5 SYNPO HNRNPCL1 PCDH7 ATP6V0D1 ZNF385A SESN2 NOX5 GLA HLA-E SH3BGRL3 MAN1A1 MYBPC2 CYTH2 GATA2 TIMM10B MTA2 SPATA25 CHAC1 SLC27A2 MTCL1 KRTAP19-4 FGFR4 FBP1 LRRC49 TPMT NEK11 MIS18BP1 SMG1 PRPF4 SLC16A3 MTCH1 GATD1 HMGB2 AIFM3 ASPSCR1 GABRE PBX2 HSBP1L1 BAG2 SIRAL1 RCC1L TMT1B PPM1H SDC1 LGALSL BLM CREBL2 RNASEH2A NECAB3 SPMAP2 PIK3IP1 GRAMD1B LRP5 GPAA1 ZDHHC1 UHRF1 ZNF253 C16orf89 RTL8A SDF2 HLA-DPB1 ARL4D HEG1 TAS2R14 RIN3 PIP5KL1 DNAJC5B IFT54 EMD OR2A4 RBM3 CENPP EIF4A2 HPGD TMPRSS9 POLR1C CPNE7 NR2F1 PHLDA3 MND1 CCT8 ANGPTL6 VPS18 FHL2 MUC1 SCRN2 OR6B3 NDC1 SLC12A7 KLHDC8B RABL2B ITPRIPL2 MUC5B ARFGAP2 SLC43A1 NUP214 PCM1 INTS12 WASHC1 ELF3 HELLS ADCY6 FAM216A WWC1 P3H4 GLIPR2 ING2 TOM1 OCM PEX6 PC L2HGDH PCBD2 CHRNA5 SLC25A26 DNMT3B UTP11 ZNF527 ABCC3 EXOSC6 ZNF875 APBB2 TCF25 SNX12 ST6GALNAC2 ASNSD1 ATG4B ZSCAN25 PRKX DUSP1 ANKRD40 SFTPA1 MSMB ZIC2 UBE2Z DIS3L C5orf34 RFC3 HLA-DRA TMEM50B CENPW SOX2 MEA1 ASS1 DOLPP1 MXD4 JAG2 SHFL BTC CXCL17 PSAT1 SLC60A1 FHL3 CEP43 MAN2A2 MRPS5 HLA-DRB1 FRK FHOD1 SPNS1 CRTC1 NDRG1 TLCD3A GLB1L WBP1 PLEKHA7 MARVELD3 DEFA3 IFITM10 IFT140 NRG1 METTL13 ZNF740 OGFR EHD2 PTGES JMJD8 CCDC88A ST8SIA4 CSF1 CCDC43 COPZ1 TCF7L2 PGAP3 SLC27A1 UGGT1 GHITM LENG9 HARS1 TAS2R10 SOD2 TLN2 C19orf18 KLF10 NPC1 ERF TPBG SLC7A5 ABHD14A MBIP PRRC2A MR1 PLK1 PCDHGA6 ACAD8 IRAK2 RTN4RL1 TBX19 PGF G2E3 CRABP2 RASSF4 CCDC15 ALKBH2 SNRPA POFUT4 TAPBP KMT2A ORC6 ATP6V0E1 HCAR3 ZNF732 KIF3C SRRD TAS2R20 SYT12 MARCHF2 LRG1 CCDC28A ETV5 GPRC5A ULBP1 ST6GALNAC6 ANKH RASEF LBR BUB1 FAT1 SELL NAGK DLEU7 SPOP MEPCE DEPDC1 GLI4 HASPIN PITRM1 EIF3G TGM1 LGR4 SAMD10 CEP85 TOLLIP JDP2 NBPF4 RPL36 ZFP3 PIGM SPNS2 ADGRF5 ARRDC2 EIF2AK4 CACTIN PLCL1 SLC7A6 SLC6A6 HAMP NME3 ARHGAP1 GPNMB LRRK1 METTL4 TDP1 LTBP3 MAVS NRF1 PHKA1 SPATA2L DDX39B ZGPAT STAMBPL1 UQCC5 UQCR10 VCPKMT RACGAP1 RAD51AP1 PPIL6 VPS51 RPS15 ARL6IP4 MT1M ACSL5 ZNF320 RNF225 GSTA4 DGKI GPRIN2 GPX4 SPAG5 ALKBH6 CSNK2A1 PLCB3 BAG3 LRRN4 H3-5 OLFM2 GEN1 GABARAPL2 NUSAP1 STK25 DCTPP1 PCNA RHOU SOD3 TRIP6 GATB LPIN3 FXYD5 ANAPC1 LFNG ZRSR2 DSCC1 TRPS1 PLGLB2 SAMM50 PPY TRIB2 RBFOX2 CAMKK1 NUP205 EBF2 EMC3 RAPGEF1 NUP188 XKR6 MET DPP9 HLA-DMB SERPINB7 ZNF107 RASL12 GART CCDC90B SLC25A20 SLC25A4 TMEM52 CCNF COX7B SLC2A6 HDAC11 ARHGAP45 RAB27B ADGRF1 NME2 TMEM181 ZFPL1 KIF2C KLHDC2 C10orf143 CLCNKA MRM1 SLC37A2 H3C7 CIITA CRYAB PHLDA2 SRGAP2B ZNF785 B3GNT7 MOCS3 MMS22L NCAPH SMAD1 USP1 GGT7 PARPBP ABCC5 PRDX2 FTH1 C3 CNDP2 DCAF13 SPATA31G1 CARD8 PHYKPL AHNAK KCNIP3 GTF3C4 ZNF165 MCOLN1 EPHA1 APCDD1L GADD45A CDC42SE1 TJP3 CAMSAP2 LSS SLC16A4 TIMELESS MEX3C TMEM267 EGR3 VCAN UBAP1L PITPNB INPP1 ASF1B IFI6 FKBP10 TAFA5 LLGL2 PLA2G6 ADORA2A SMDT1 METRN NEMP1 GLIS2 AP5Z1 CHRNB1 ENO2 FCGR2A CFLAR TSLIG3A C1R CYP2S1 RNF19A NR1D1 ACADVL RFXAP SLC30A5 PPM1E ALOXE3 ACSS1 PRKCSH LIMCH1 SCNN1A DDIAS POLA1 PLPPR2 POR TGM4 DRC8 HMMR GALNT2 PPP3CA RAB6B TYMS PON2 CACNB3 TMEM117 ESRP2 SLC1A4 C4BPB TCF19 NXPH3 CCDC137 SELENBP1 SHCBP1 GCDH NHERF1 PDCD4 DOCK9 CCDC38 SLC37A1 NR4A2 GPC1 PRKAR1A CEBPG GGTLC2 TXNRD2 RAB29 CP ARMH1 ALDH1L2 CITED2 POMK EMC10 ECHDC1 VAV3 TMEM150C SLC29A3 MTFR2 CRLF2 ABHD17B H2BC12 UAP1 PPIP5K2 CTSF ITGB8 CRTC2 TMEM14A HOMER2 OR1Q1 ABCF3 CFAP20DC NKX2-1 TMPRSS11E HAUS6 SLC22A23 RHOBTB3 TREML4 ANGEL2 KDM4D SMPD1 KNTC1 MB CETN1 NPLOC4 AXL PAF1 ZNF283 TRIB3 KIF23 CLCN6 FMO5 H2AC8 PIGO ENSA TMEM35A OGFOD3 NSUN4 MEIOB AMER1 KIF24 OSR1 RHOBTB2 IL37 CCBE1 FOSL2 PCLO BORCS8 SMARCAL1 SAT2 EIF4E2 WSB1 CEP97 SERPINE1 PPP2CB TRAIP TSPAN6 ZNF160 ECT2 PLPP2 MRPL49 PLIN2 PEBP1 NSD2 SLC7A1 EPGN PHF20 SASS6 UBR4 SMARCAD1 H2AC21 ZNF726 OR2J3 OR10G3 ATP5PD USE1 DNPEP SLC46A1 ZNF506 ZNF493 NUDT8 PDGFC AGFG2 MBD3L2 SLC25A51 CFB RPL28 CXCL1 SEMA3B YWHAB SLC12A4 PDIA4 ZNF736 FAAP100 HBEGF FUS PARP12 SELENOM PTK6 LRRC47 CRLF3 SLC26A2 SCPEP1 SLC34A2 MATCAP1 ERH DROSHA MAP4K4 TSTD1 SFRP5 PRR7 MARCKS CYP24A1 C1GALT1 CEP126 TMEM144 C5 AURKB PDLIM2 KDM3B ASNS HK2 HPN YWHAH DTL SRGAP1 RAPSN LMNB2 YEATS4 SGO1 TRAPPC6A MICAL1 PCDH1 PKN3 DIAPH2 CEP57 ZXDB FAM20A DGKA LRRC28 GNA14 AHCYL1 LZTS2 TMT1A TMEM184A ABHD11 AHSA1 DNAAF11 BST2 SPRY4 PLIN3 SPARC MKI67 MAP1LC3BP1 PPIL2 SIRPA DNTTIP1 CEP128 DGKD GALNT6 C18orf54 MLKL AOPEP GYS1 DLGAP5 HNRNPA0 PGD ZWILCH IFT57 RTF2 RPL26 CENPF GNPTAB FDPS NCBP2AS2 ZNF699 ANPEP H3C1 LOXL1 XRCC4 COG4 GIPR MAN2B2 FUBP3 CHRM1 PLPP1 PHOSPHO2 CDCP1 NAA40 SH3GL1 SLC7A11 MANEAL HDGF MAP3K10 MUC15 NOMO1 ARHGEF28 SMAD6 NDEL1 SLC25A45 TOB1 H2BC13 TMEM41B TRABD SDC3 H2BC14 BRIP1 TRIM34 RING1 MICAL2 ACTR1B CIP2A ARL6IP1 ATAD2 FANCI ACADM DONSON TMEM91 RASD1 CYP2B6 ALG12 REEP6 SLC35A3 CSDE1 HLA-DMA CAV1 OR10H1 THEM6 SMIM10 PDF TAF15 IPCEF1 HJURP MAN2C1 TBC1D5 CAPN8 THRB SGSM2 LOC400499 SYNCRIP PTCHD3 BCS1L SDSL CENPI CAV3 SLC22A31 TMEM164 LRCH1 GEMIN7 FIRRM TMEM45B ZNF888 CX3CL1 PNO1 EAF2 RNF222 SCIN CARS1 RUSF1 ABCB8 EZR SULT1E1 IGFBP2 GNB2 PTGR3 FOXM1 ANGPTL2 NEK1 MICB SFTPC TSPAN9 TOP2A UBTD1 IMMP1L COQ10B KIF11 KNL1 EP300 MYO1E TTLL5 WDR97 C6orf47 U2AF1L4 PNPLA3 SLC67A1 ATP6V1D PRR13 ENPP1 SLC12A2 IER5 DAP3 ZBTB33 RAB10 PON3 ACTN4 CCDC32 TXNL1 TTYH3 SERINC2 TMUB1 CDC50A PIK3R3 HAS3 UBXN2B MRPL53 SLX4IP MAP1LC3C SEL1L3 LCAT OR4C6 EPHX1 TTC39A IQGAP3 ZNF610 UCK2 OR2A12 MSMO1 SESN3 TMEM236 TSPAN12 CDK1 SUSD2 NRTN SPC24 PRKDC TNFRSF21 NT5E INCENP NTAQ1 ZNF674 GRIK2 SORL1 EIF2S3 FKBP11 C6orf141 TMEM238L TOM1L2 FBXO27 PKP3 SGSH CFAP126 HMGA2 MAN2B1 VWA1 GALNT15 ZNF550 ARHGEF19 PBLD SLC12A8 VKORC1L1 CAPN3 ADAP2 HSPH1 FGFR3 JAKMIP1 LRRC75B DCST2 HEATR6 EML5 ZNF362 NOL9 EREG PRC1 GABBR2 PLK4 STAT2 THAP10 ZNF257 CBX6 BMP2 PLPBP HLTF CYBRD1 SLC11A2 CHKA MOSPD3 KIF4B XBP1 BOP1 KCNN4 H3C11 PCDHGC5 TCAF2 EMC6 CEBPD FNDC4 ZNF266 CENPE C2orf69 SLC40A1 FBXL12 CCNB2 ERP29 DESI2 SIMC1 CDKN2B H4C3 MDFIC S100A14 CTRB1 AQP5 ADCK2 TRAPPC2B TTLL12 PLEKHS1 TEX28 BEND2 PSMG2 SPOUT1 CORO1A TFAP2C CTH KIF20B MKRN2 DEGS1 PRRT3 FANCG B4GALNT3 OLA1 MAD2L1 EXO1 SKA3 OTOS RENBP MTHFD2L TBC1D2 NANS NDUFA9 ANTXR2 ULK1 SPRY2 ZNF263 CLIP4 LAMA5 RAD54B SCUBE3 SLC52A2 STING1 CCNB1 SURF2 ZNF134 TCTA ZNF70 KRTAP19-3 FAM177B HOXD1 XPO4 ATP2C2 STK32C HCAR1 RPS6KA2 MAP7D3 KARS1 ADARB1 PRIM1 DENND1A LTBR CKS1B PPP1R13B LOC100129098 ADI1 ARHGAP11B EPHB3 ESPL1 AADAT PGAP6 ORAI1 FASTK AJUBA DCAF15 RTTN RRBP1 CD63 IL33R RFX5 ORAI3 RAB15 PITPNM1 ZNF844

Column: 41598_2019_43409_MOESM7_ESM.xlsx-Sheet1-Unnamed_6
Caption: actin and microtubule cytoskeleton and motor activity as well as caveolae, see Supplementary Table **S6**  Supplementary Table S6
Genes (77): TJP3 KIF3C CLIP4 IFFO2 JAKMIP1 CORO1A LCP1 HELLS IFT54 GPC1 KIF14 KIFC2 LMNB1 MAP1LC3C ACTR1B KIF23 GSN KIF24 TPX2 MICAL2 CKAP5 MPRIP CLIP2 KIF11 TTLL5 MYO1E TTLL12 ACTN4 MTMR14 KLHDC8B KIF15 TPPP3 KIF18A ABLIM3 ANLN CAV1 RANBP10 ICAM1 KLHL22 GTSE1 KIF4B SMARCD3 KIF20B MICAL1 CAPG LMNA SMC2 EML5 LMNB2 MAP1B PALLD SMARCAL1 ARPC1B KLHDC2 SMARCAD1 GPC6 TMOD3 POTED LAMB2 AXL ALOXE3 MUC1 MYL3 CNTRL EML6 CAV3 KIF21B HLTF KIF5B LAMA5 KIF18B KIF2C CKAP2L DYNC2H1 KIF4A KIF20A SLIT1

Column: 41598_2019_43409_MOESM2_ESM.xlsx-Sheet1-Unnamed_1
Caption: epithelial-to-mesenchymal transition RT2 Profiler™ PCR Arrays by QIAGEN and are provided as Supplementary Table **S1**  Supplementary Table S1
Genes (14): CDH1 SPP1 IL1RN DESI1 KRT19 CAV2 NUDT13 DSP MST1R OCLN FGFBP1 TSPAN13 RGS2 TFPI2

Column: 41598_2019_43409_MOESM2_ESM.xlsx-Sheet1-Unnamed_2
Caption: epithelial-to-mesenchymal transition RT2 Profiler™ PCR Arrays by QIAGEN and are provided as Supplementary Table **S1**  Supplementary Table S1
Genes (31): BMP7 GSC F11R NODAL VCAN TGFB3 CTNNB1 NOTCH1 COL3A1 DSP SOX10 FOXC2 WNT5B TGFB2 SNAI2 SMAD2 SNAI1 BMP1 FZD7 MST1R PTP4A1 TMEFF1 KRT14 JAG1 TWIST1 ERBB3 AKT1 BMP2 WNT5A WNT11 COL5A2

Column: 41598_2019_43409_MOESM2_ESM.xlsx-Sheet1-Unnamed_3
Caption: epithelial-to-mesenchymal transition RT2 Profiler™ PCR Arrays by QIAGEN and are provided as Supplementary Table **S1**  Supplementary Table S1
Genes (13): SMAD2 JAG1 SNAI1 RAC1 CTNNB1 TWIST1 TGFB3 WNT11 TGFB2 TGFB1 FOXC2 WNT5A SOX10

Column: 41598_2019_43409_MOESM2_ESM.xlsx-Sheet1-Unnamed_4
Caption: epithelial-to-mesenchymal transition RT2 Profiler™ PCR Arrays by QIAGEN and are provided as Supplementary Table **S1**  Supplementary Table S1
Genes (21): BMP7 CTNNB1 TGFB2 VCAN BMP1 AKT1 EGFR ILK FOXC2 TGFB3 JAG1 IGFBP4 PDGFRB FGFBP1 ERBB3 NODAL ZEB1 CAV2 TIMP1 TGFB1 MST1R

Column: 41598_2019_43409_MOESM2_ESM.xlsx-Sheet1-Unnamed_5
Caption: epithelial-to-mesenchymal transition RT2 Profiler™ PCR Arrays by QIAGEN and are provided as Supplementary Table **S1**  Supplementary Table S1
Genes (14): EGFR CAV2 NODAL TGFB1 FN1 MSN STAT3 ITGB1 RAC1 JAG1 CALD1 MST1R PDGFRB VIM

Column: 41598_2019_43409_MOESM2_ESM.xlsx-Sheet1-Unnamed_6
Caption: epithelial-to-mesenchymal transition RT2 Profiler™ PCR Arrays by QIAGEN and are provided as Supplementary Table **S1**  Supplementary Table S1
Genes (30): ERBB3 ITGA5 TGFB2 COL3A1 PTK2 MMP2 F11R TGFB1 COL5A2 MMP9 SPP1 ILK EGFR DSC2 RAC1 CDH2 FOXC2 ITGAV CTNNB1 SERPINE1 COL1A2 BMP7 CDH1 ITGB1 BMP1 TIMP1 FN1 VCAN MMP3 MMRN1

Column: 41598_2019_43409_MOESM2_ESM.xlsx-Sheet1-Unnamed_7
Caption: epithelial-to-mesenchymal transition RT2 Profiler™ PCR Arrays by QIAGEN and are provided as Supplementary Table **S1**  Supplementary Table S1
Genes (16): TCF4 SNAI3 SMAD2 TCF3 TF TWIST1 SOX10 ZEB2 GSC NOTCH1 SNAI2 STAT3 ESR1 CTNNB1 FOXC2 ZEB1

Column: 41598_2019_43409_MOESM5_ESM.xlsx-812_CM_genes-Supplementary_Table_S4_Manually_curated_set_of_812_genes_related_to_cell_mechanical_components_and_functions
Caption: intermediate filaments, myosins, cell division, cell migration, cell-cell and cell-ECM junctions, see Supplementary Table **S4**  Supplementary Table S4
Genes (812): TUBGCP4 NTN4 SPP1 CDH1 MYL1 MYLIP MTMR14 MYO1H PSEN2 CTNNA1 MTSS1 INF2 ACTN1 KRT16 LIMA1 KIF6 TUBA4A TNNI1 CFL2 ACTL7B MTSS2 COL21A1 CTNNBL1 CTNNA2 FAT4 ACTR1A KRT86 KIF19 ARPC4 KRT28 FSD1L MSN CTNND1 CD44 SNTG2 TTLL4 KIF22 FAT2 MEGF6 NEXN COL23A1 KLHDC7B KIFC1 RANBP3L KIFC3 CAV2 LAMB2 CDHR5 TMOD4 MYH9 TRAF3IP2 DMD CNTROB DSTN TPM1 DNAH6 MYL6B KLHL34 MYL4 YWHAZ TTBK1 ALOXE3 POTEJ FLNA TNNI3 GPC2 TPM3 KLHL33 ITGA6 COL6A1 NTN1 KRT24 KIF24 KIF15 TTLL1 MYH3 ACTR8 CKAP5 ITGA10 KRT80 JAM3 TUBE1 ARPC5L ALOX15 ITGA5 MYL6 SYNE1 KRT2 JAKMIP2 KIF3C ESPN KRT39 NID2 SLIT1 CDH11 RANBP10 KIF20A TTLL7 IFT54 EGFLAM DNAH11 SMC2 MTUS1 KLHDC8A SNTB2 PFN1 RITA1 PALLD CDH26 TNNT1 CDH3 CSPG4 MAP1LC3C CORO1C NES CKAP2 TBCCD1 MAP2 MYO7B KRT8 TPPP2 KIF1A DSP DNAH8 TEKT1 KLHL23 DNM1 ADD3 DNAI1 SMARCC2 DYNC1LI2 MYH14 NTNG2 ITGA2B ITGA11 MYH15 ITGA1 CNTN4 MTMR8 SMARCE1 ANK1 TNNT2 ALOX5AP KRT9 TNS1 DYNLRB2 TRAF1 TUBB3 MICAL3 SMC3 SMARCD2 DYNC1H1 TUBB1 KRT76 ACTR6 ALOX5 POT1 MYL7 CKAP2L DCTN6 TBCEL SNCA KRT72 TBCB MYO3B KRT10 MYH13 USH2A SYNC TNNC2 TBCC TUBA1C KRT40 COL20A1 AFAP1L2 MTMR11 ACTR5 TRAF7 RAN CDHR1 KLHL25 COL13A1 KIF16B FSD2 MYO1A KRT3 CALML4 KLHL12 DCTN4 CORO1B CALM3 PLS1 TTLL2 HELLS ALOX15B FMNL1 KRT1 PARVA CNTN3 DAAM1 KRT7 KRT85 MYO18A ITGA7 MAST2 COL6A2 KLHL7 TTLL8 MAP9 MYO15A SMC4 KLHDC7A CRB1 CNTNAP3B TBCA TJP3 DCTN3 ACTN4 KLHL11 KIF21B CORO2B DNAH5 CDH22 MTUS2 ITGAX FYN PLS3 MEGF8 LAMA3 KIF26A ACTL6B KRT71 DYNC1I2 VIM ACTB KIF17 CTNNB1 COL4A3 MYO1B POTEC PKP2 MYL2 MYO5B KRT36 CDH12 CNTRL MYO7A KIF4A CTNNA3 KLHL21 GTSE1 KIF5B RANBP3 MYO1F TTLL13 MYLK KIF5A KLHL1 ICAM1 OBSL1 MYO1E COL1A1 COL11A2 PTPRK KLHDC1 DNAL4 EML2 VASP GSN CTNNBIP1 TUBGCP2 FMNL3 MICAL2 TUBA3D ITGAL SPTBN2 SLIT3 PLAU ICAM2 JAKMIP1 COL24A1 TRIOBP DYNC1LI1 JAM2 MAP1LC3A KRT37 NAV3 KLHL24 CKAP4 DYNLT1 CTNNAL1 KLHL5 KLHL15 COL22A1 CDH6 TTL GAS6 KLHDC8B JAKMIP3 WAS PARVB KIF14 SMC1A FSD1 MICAL1 DNAH12 ABRA CRELD1 DNAH14 KRT31 COL4A6 AFAP1 TNNI2 FBN1 TNNC1 AFAP1L1 TPPP LAMC3 VIL1 DNAH2 PHACTR3 CLIP3 EML1 KRT5 DNAH1 COL16A1 MYH7B DCTN5 TTLL12 STH NF2 WASF3 KRT13 KLHL2 MAPRE3 KRT25 SMARCD1 DNAH17 KLHL20 XIRP1 SMARCA4 LAMC2 SNTA1 POTEH DYNC2H1 VCAM1 GPC6 TEKT4 CNTLN CDH8 MYH7 ITGAM LAMB1 MYL9 MYO1C MTMR7 RANBP1 CDH16 TMOD2 MZT2A EML3 SMCHD1 DYNLL2 PHACTR4 KLHL14 CTTNBP2 SCARF2 MZT2B TUBA1B NRXN3 COL9A1 LAMA5 MYH11 DNAH3 TRAF5 DYNC2LI1 ACTR1B TPX2 TMOD1 PROS1 COL4A5 KIFC2 ADD1 NRXN1 KIF11 COL7A1 KIF20B FMN2 NEDD9 KRT19 DNAH7 KLHL10 FMNL2 DNM3 TTLL10 CALML3 CAPZA3 MYO5A CORO7 WASL KRT82 KLHDC9 SPTB KRT4 LMNB1 KLHL35 SMARCC1 ARPC2 PSEN1 KIF9 CDH5 KPTN SPTA1 ARID1A SVIL PFN2 RAB25 TNNT3 ACTL7A CNTN2 MARK3 DNALI1 MEGF9 SMC1B CDHR3 POTED TTN TUBA3C SLIT2 SMC5 MAP1LC3B KIF7 TRAF3IP3 KIF27 ENAH WHAMM VCL KIF18A BCAR3 BFSP2 KRT34 APC ACTRT2 ACTR2 ABLIM3 DNAI2 ALOX12B MYO1G KIF26B CORO6 MAPRE1 PFN3 COL5A1 DYNLT3 FLNC KIF2C KLHL22 CAV3 TBCE PRPH RANBP9 KIF25 MASTL CLIP4 ARPC3 TUBGCP5 SMARCAD1 RANBP6 CTNND2 MLIP ATRN SMARCAL1 KRT84 LAMC1 PHACTR1 PFN4 ACTL6A VTN DES MARK1 GPC4 MTM1 COL4A4 KRT81 TUBA8 MYO3A CDH20 CLIP2 MAST4 TRAF6 LAMA1 CALML6 SPTAN1 KIF13A NAV2 PHACTR2 ARPC5 KRT14 ACTG1 KIF18B MAP7 CNTNAP5 KRT33A RDX MAP1B TPM4 PARVG IFFO1 TTLL6 TLN1 SACM1L MUC1 TTLL3 GFAP MTMR3 GPC3 DYNLRB1 MYL3 FN1 CAV1 TEKT2 ASTN2 CDH18 KLHDC4 ACTR3B COL9A2 DNM2 KLHL31 DCTN2 BCAR1 ACTRT1 MAP4 TEKT5 SNTB1 FSCN3 HLTF MTMR1 MYLK2 NID1 CNTN1 MYH6 KLHL4 CAPG CDH24 KRT73 DTNA DYNC1I1 KIF1B MYH4 TNC NAV1 KRT17 CORO1A S100B TTLL11 ACTR10 KLHL30 KLHL28 MYRIP ITGA2 MAPT CDH23 ARID1B NTNG1 COL18A1 NEFM CDH15 ITGA8 KLHL3 DNAH9 KLHL32 MAPRE2 TJP1 GPC5 KRT83 KRT38 CDH2 BRK1 KIF21A ITGB4 ABLIM1 CAPZA1 CORO2A RANBP2 TUBB6 SCARF1 MAST3 CAPZB IFFO2 STAB1 KRT35 MTMR10 MTMR12 LAMA2 CNTNAP1 SMARCA5 KIF13B SNTG1 SMARCD3 ACTA2 KRT79 DCTN1 ACTL8 POTEF KIF23 KRT75 KIF4B SORBS1 ACTBL2 CELSR2 MEGF10 TCHP TNS2 TBCK UTRN SYNE2 COL25A1 NEFH LMNB2 KLHDC2 COL8A2 CDHR2 KIF2A COL4A1 KRT18 CNTNAP4 COL14A1 LCP1 EML4 KRT74 PKP1 LAMA4 SPTBN4 INA MITD1 TBCD AXL TJAP1 COL5A3 CELSR3 TTLL5 MYO18B ANLN COL12A1 LMNTD1 TUBA3E COL3A1 ITGAE OBSCN MYO5C CDH13 ARPC1B MAP1LC3B2 ARPC1A FMN1 MYO1D PXN MYH2 EML6 ITGA4 CDH9 COL6A5 COL5A2 JUP FILIP1 MYO9B ANK3 XIRP2 POTEB CFL1 ACTN2 MYH10 CAPZA2 MARK2 POTEI KRT77 DNAL1 PLEC COL1A2 ITGA9 COL19A1 KRT12 KRT33B MTMR9 KLHL18 CLIP1 RANBP17 SPTBN5 KLHL6 MAP1A CALML5 TEKT3 KRT27 TRAF3 CNTNAP2 ABI2 KLHL8 WASF2 COL6A3 CTTN POTEM GAN ACTN3 CDH10 TUBB SMARCB1 CELSR1 MYO10 CDHR4 LAMB3 DNAH10 COL17A1 CRB2 MAP1S MYO6 MTMR6 SPTBN1 ITGAD TUBD1 COL8A1 MYH8 COL11A1 CALM2 ZYX CDH17 LAMB4 TUBGCP3 LMNA FSCN1 KLHL26 MYL5 TRAF4 NELL2 KLHL17 KRT15 ANK2 TUBGCP6 FILIP1L KLHL9 TPPP3 COL4A2 COL15A1 FLNB FSCN2 KIF5C MYH1 ACTA1 WASF1 KRT32 TUBB2B ASTN1 COL2A1 KLHL36 NF1 KLHDC3 MTMR2 HSPG2 MPRIP TUBB2A CDH4 ALOX12 MARK4 MYO9A TTLL9 KIF3B TMOD3 STMN1 COL27A1 MACF1 GPC1 KLHL38 KLHL13 COL10A1 COL9A3 KRT20 POTEG NRXN2 KRT26 KLHL29 SMARCA2 MAST1 EML5 SYNM TPM2 BFSP1 TTBK2 ATRNL1 CDH19 ACTG2 SMC6 ABLIM2 CNTNAP3 MZT1 TJP2 MAP6 CALM1 KLHDC10 KRT78 KIF12 SYNE3 ITGA3 CTTNBP2NL KRT23 ACTC1 ACTR3 SMARCA1 TRAF2 CDH7 ITGAV TUBA1A COL28A1 MTMR4
